Paper: PMC7599548
Gene lists read by software from the paper's tables and supplementary files (Rummagene). Names were converted to human gene symbols, whatever the organism studied; row order is not kept.

Column: cancers-12-02890.nxml--Gene
Genes (13): ACLY, ACSL1, ACSL4, ACSL5, ACSL6, CD36, CPT1A, CPT1C, FABP5, FASN, PNPLA2, SLC25A20, SREBF1
